Paper: PMC6949271 (part 3 of 3)
Gene lists read by software from the paper's tables and supplementary files (Rummagene). Names were converted to human gene symbols, whatever the organism studied; row order is not kept.

Column: 41467_2019_13981_MOESM4_ESM.xlsx-TOPBP1-Unnamed_14
Caption: Downregulation of TOPBP**1**  Supplementary Data 1
Genes (45): ALDH9A1 AP2A1 BCAS2 CASP14 CDC45 CHMP1A CYFIP2 DNAAF10 ESD FLYWCH2 GCN1 GEMIN4 GEMIN6 GNE KCTD6 KIF13B KIN LAS1L LMNA MCRIP1 METAP2 MRPL24 MRPS12 MRPS15 MT-ATP6 NAT10 NDUFAF3 NKAP NUDT15 PCYT1A PLRG1 POLDIP3 POP7 PRRC2A RAB14 RBM22 S100A7 SMNDC1 SRSF11 STAG2 TGM3 TIMM8B TLE3 TPM4 USO1

Column: 41467_2019_13981_MOESM4_ESM.xlsx-TOPBP1-Unnamed_16
Caption: Downregulation of TOPBP**1**  Supplementary Data 1
Genes (52): ABRACL ACOX1 AKAP8 AKR7A2 ARF5 ATXN10 AUP1 BOLA1 C9orf40 CALU CARHSP1 CASC3 CHEK1 CPS1 DCTN3 DECR2 EDC3 FAHD1 FAHD2A GPHN GPN1 KATNA1 KATNB1 LAP3 MAP2K1 MEMO1 MMAB MRPL11 MRPL19 NSF NSMCE1 NUP153 PDCD4 PEX14 PFKFB3 PKN2 PRIM1 PSMF1 RMND5A SAP18 SCO2 SEC31A SPR SRSF10 STK25 TRAPPC2L TRIP13 TXNRD1 UBXN1 UFSP2 UQCRC1 ZNF24
